Paper: PMC6669106
Gene lists read by software from the paper's tables and supplementary files (Rummagene). Names were converted to human gene symbols, whatever the organism studied; row order is not kept.

Column: NIHMS1521482-supplement-Large_Excel_File_1.xlsx-ConfirmedDiagnosesAgreed-HGNC
Genes (28): GNB1, ADNP, BAG3, GRIN2B, HSD17B4, DDX3X, WWOX, ATP1A3, ROBO3, TRAF7, SPTAN1, PSAT1, ASXL3, SPAST, EBF3, AFG3L2, GLB1, SLC13A5, PURA, TBC1D24, GRIN2A, FA2H, PRF1, CAD, TCF4, TUBB4A, KCNA1, AARS2

Column: NIHMS1521482-supplement-Large_Excel_File_1.xlsx-ConfirmedDiagnosesAgreed-Unnamed_106
Genes (14): ATP1A3, ADNP, ASXL3, AARS2, PRF1, EBF3, GRIN2A, SPAST, CAD, FA2H, GLB1, DDX3X, TBC1D24, SLC13A5

Column: NIHMS1521482-supplement-Large_Excel_File_1.xlsx-ConfirmedDiagnosesAgreed-Polyphen-2
Genes (20): TRAF7, AARS2, GNB1, ATP1A3, PSAT1, PURA, HSD17B4, EBF3, ROBO3, BAG3, TBC1D24, AFG3L2, PRF1, GRIN2A, SPAST, GLB1, CAD, FA2H, GRIN2B, SLC13A5

Column: NIHMS1521482-supplement-Large_Excel_File_1.xlsx-ConfirmedDiagnosesAgreed-CRAVAT
Genes (27): KCNA1, AARS2, SPAST, TCF4, SLC13A5, EBF3, FA2H, TRAF7, AFG3L2, DDX3X, PRF1, SPTAN1, BAG3, HSD17B4, FNDC3A, GLB1, TUBB4A, GNB1, ROBO3, PURA, CAD, ATP1A3, ASXL3, PSAT1, GRIN2A, TBC1D24, GRIN2B

Column: NIHMS1521482-supplement-Large_Excel_File_1.xlsx-ConfirmedDiagnosesAgreed-Unnamed_239
Genes (16): ATP1A3, FA2H, EBF3, PSAT1, ROBO3, GLB1, ADNP, CAD, PRF1, SPAST, TBC1D24, GRIN2B, TCF4, AARS2, ASXL3, SLC13A5
